Gene lists read by software from the paper's tables and supplementary files (Rummagene). Names were converted to human gene symbols, whatever the organism studied; row order is not kept.

Genes (22): ADORA2A AKT1 BCL2 CASP3 CCL2 EGFR ELANE HMGCR HSP90AA1 IL1B MAPK1 MAPK14 MAPK3 MIF MME NOS2 NOS3 PPARG PTGS2 TNF TP53 VEGFA
Column: ijms-20-05569.nxml--Symbol
Caption: the VarElect online tool for analysis of genotype-phenotype correlations. The result is shown in **Table 2**  VarElect analysis of targets of genistein with the “pulmonary hypertension” phenotypeNOS3NOS2VEGFATNFPTGS2ELANECCL2PPARGIL1BEGFRMIFTP53AKT1CASP3MAPK1HSP90AA1HMGCRMMEMAPK3BCL2MAPK14ADORA2A

Paper: PMC6888439
